Paper: PMC3732483
Source: Rummagene, which extracts columns of genes from supplementary tables. Genes are given as human symbols even where the study used another organism, and not in the table's order.

Column: NIHMS53737-supplement-16.xls-Sheet1-Unnamed_0
Caption: 47. Primer sets and TaqMan Gene Expression Assays (Applied Biosystems) used are listed in **Table S6**
Genes (25): ACVR1B, ACVR1C, BMP2, CASP1, CCL2, CCL20, CXCL8, FST, GDF15, ID2, ID3, ID4, IL1R1, IL6, INHBA, IRAK1, IRAK2, IRAK3, IRAK4, RPS14, SERPINE1, SMAD4, TP53, VEGFA, VEGFC

Column: NIHMS53737-supplement-18.xls-Fig_S6-Unnamed_1; NIHMS53737-supplement-18.xls-Fig_S6-Unnamed_6
Caption: *P≤ 0.05, **P≤ 0.01 and ***P≤ 0.001. Sources for statistical data are provided in **Table S8**
Genes (9): BMP2, CCL2, CCL20, GDF15, IL1A, IL1B, INHBA, TGFB1, VEGFC

Column: NIHMS53737-supplement-12.xls-detected_secreted_relaxed_filt-AllHum0; NIHMS53737-supplement-12.xls-detected_secreted_relaxed_filt-AllHum0_1; NIHMS53737-supplement-12.xls-detected_secreted_relaxed_filt-AllHum0_2
Caption: the top hits identified, were chemokines, TGFβ family ligands or VEGF (Fig 4c and **Table S2**)
Genes (152): ADAMTS1, ADAMTS12, ADAMTS2, ADAMTS3, ADAMTS8, ADM, AGT, ANGPTL2, ANGPTL4, APOC3, APOE, ATRN, B2M, BDNF, BGN, BMP4, BTD, CALU, CCL2, CCL20, CCL3, CCN1, CFH, CHI3L1, CLEC11A, CLU, CPA3, CPE, CPXM1, CRTAP, CSF1, CSF2, CSF3, CSN2, CSN3, CST6, CXCL1, CXCL10, CXCL12, CXCL2, CXCL3, CXCL5, CXCL6, CXCL8, DCD, DCN, DKK3, ECM1, EFEMP1, EFEMP2, EGFR, EMILIN1, ESM1, FAM3A, FAM3C, FBLN1, FBLN5, FMOD, FN1, FST, FSTL1, FSTL3, GAL, GC, GDF15, GGH, GSN, HSPG2, HTRA1, IGF2, IGFBP2, IGFBP3, IGFBP4, IGFBP5, IGFBP6, IGFBP7, IL11, IL6, IL6ST, IL7R, LAMA1, LAMA2, LAMA4, LAMA5, LAMB1, LAMB2, LAMC2, LIF, LOX, LOXL1, LOXL2, LTBP1, LUM, LY96, MANF, MATN2, MFAP4, NAMPT, NBL1, NECTIN1, NID2, NPC2, NPTX1, NRG1, NRP1, NUCB2, PAM, PAPPA, PCOLCE, PCSK5, PI3, PLAT, PLAUR, PLTP, PRDX6, PRELP, PRG2, PROS1, PSG9, PTGDS, PTX3, PVR, RBP4, RNASET2, RNPEP, SCG2, SEMA3A, SEMA3B, SERPINA1, SERPINB2, SERPINE2, SERPINF1, SOD3, SPOCK1, STC1, STC2, TFPI, TFPI2, TFRC, TGFB1, TGFB2, TGFBI, TIMP1, TIMP2, TMPO, TNC, TNFRSF11B, TNFRSF1A, VCAN, VEGFA, VEGFC, WNT5A

Column: NIHMS53737-supplement-12.xls-detected_secreted_relaxed_filt-AllHum1; NIHMS53737-supplement-12.xls-detected_secreted_relaxed_filt-AllHum1_1; NIHMS53737-supplement-12.xls-detected_secreted_relaxed_filt-AllHum1_2
Caption: the top hits identified, were chemokines, TGFβ family ligands or VEGF (Fig 4c and **Table S2**)
Genes (116): ALCAM, AREG, ASAH1, B2M, B3GNT6, BMP1, BTN2A1, C1R, C1S, C4A, CCN2, CD248, CD44, CDCP1, CLMP, CNPY2, COL15A1, COL16A1, COL18A1, COL1A1, COL1A2, COL2A1, COL3A1, COL4A1, COL4A5, COL5A1, COL5A2, COL6A1, COL6A2, COL6A3, COL7A1, COL8A1, COLEC10, CPO, CPXM1, CRELD1, CRIM1, CST1, CST3, CST4, CTSF, CTSL, DAG1, DCN, DNAJB9, DNASE2, EDIL3, EFNB1, EPHA2, ERP29, EXTL2, FBLN1, FBN1, FBN2, FKBP10, FN1, GALNS, GM2A, GNPTG, GPC6, GREM1, GRN, H6PD, HEXA, HTRA1, INHBA, ITGA6, ITGBL1, LAMA4, LGALS3BP, LTBP3, MASP1, MDK, MESD, MFGE8, MMP1, MMP10, MMP3, MMP7, MYDGF, NOTCH2, NRP1, NT5E, NUCB1, OAF, OS9, P3H1, P4HA1, P4HA2, PDGFRL, PDIA3, PDIA4, PLAU, PLAUR, PODN, POFUT1, POFUT2, POFUT4, PRKCSH, PSAP, PTPRS, QPCT, RARRES2, RECK, RNASET2, SEMA3B, SEMA4B, SEMA6D, SERPINF1, SHISA5, SPARC, SRPX, SRPX2, TGOLN2, THBS2, TOR1B

Column: NIHMS53737-supplement-12.xls-detected_secreted_relaxed_filt-AllHum2; NIHMS53737-supplement-12.xls-detected_secreted_relaxed_filt-AllHum2_1; NIHMS53737-supplement-12.xls-detected_secreted_relaxed_filt-AllHum2_2
Caption: the top hits identified, were chemokines, TGFβ family ligands or VEGF (Fig 4c and **Table S2**)
Genes (60): A2M, ANPEP, ARSA, B2M, BMP2, C1RL, C3, C7, CALR, CD109, CFB, COL12A1, CPA4, CTBS, CTSC, CTSZ, DPP4, DPP7, FAM3A, FKBP14, GAA, GALNT2, GANAB, GAS6, GBA1, GNS, HGF, HSPA5, LTBP2, MAN2B1, MANBA, MINPP1, MMP2, NAGLU, NAXE, NID1, NID2, NME1, NTNG1, P3H1, P4HB, PDF, PDGFD, PDIA6, POSTN, PPIC, PPT1, PRCP, PTN, RCN1, RCN3, RNASET2, SERPINE1, SERPINH1, SMPD1, THBS3, TIMP1, TPP1, TRIM28, UGGT1

Column: NIHMS53737-supplement-12.xls-detected_secreted_relaxed_filt-NewSec
Caption: the top hits identified, were chemokines, TGFβ family ligands or VEGF (Fig 4c and **Table S2**)
Genes (361): A2M, ABHD11, ACOT7, ADAMTS1, ADAMTS12, ADAMTS2, ADAMTS3, ADAMTS8, ADM, ADPRS, AEBP1, AGRN, AGT, ANGPTL2, ANGPTL4, ANPEP, ANXA2, APOC3, APOE, ARPC4, ARSA, ASAH1, ATRN, B2M, B3GNT6, B4GALT1, BDH2, BDNF, BGN, BMP1, BMP2, BMP4, BOLA2, BPHL, BPNT1, BTD, C1QBP, C1R, C1RL, C1S, C1orf56, C3, C7, CALR, CALU, CANT1, CCDC126, CCDC80, CCL2, CCL20, CCL3, CCL3L3, CCN1, CCN2, CD109, CEMIP, CES1, CFB, CFH, CHI3L1, CHID1, CLEC11A, CLU, CMPK1, CNPY2, COL11A1, COL12A1, COL14A1, COL15A1, COL16A1, COL18A1, COL1A1, COL1A2, COL2A1, COL3A1, COL4A1, COL4A2, COL4A5, COL5A1, COL5A2, COL6A1, COL6A2, COL6A3, COL7A1, COL8A1, COLEC10, COLGALT1, CPE, CPO, CPQ, CPXM1, CRELD2, CRTAP, CSF2, CSF3, CSN2, CSN3, CST1, CST3, CST4, CST6, CTBS, CTHRC1, CTSC, CTSF, CTSL, CTSZ, CUTA, CXCL1, CXCL10, CXCL12, CXCL2, CXCL3, CXCL5, CXCL6, CXCL8, CYTL1, DCBLD2, DCD, DCN, DKK3, DNAJB9, DNASE2, DPP4, DPP7, ECM1, EDIL3, EFEMP1, EFEMP2, EMILIN1, ERAP1, ERP29, ERP44, ESM1, FAM20C, FAM3A, FAM3C, FBLN1, FBLN5, FBN1, FBN2, FDPS, FH, FIBIN, FKBP10, FKBP14, FKBP7, FKBP9, FMOD, FN1, FST, FSTL1, FSTL3, FUCA2, GAA, GAL, GALNS, GALNT1, GALNT2, GANAB, GAS6, GATD3, GC, GGH, GLA, GM2A, GNPTG, GNS, GPC6, GREM1, GRN, GSN, H6PD, HARS2, HEXA, HEXB, HGF, HSP90B1, HSPA13, HSPA5, HSPG2, HTRA1, HYOU1, IAH1, IGF2, IGFBP2, IGFBP3, IGFBP4, IGFBP5, IGFBP6, IGFBP7, IL11, IL6, INHBA, ITGBL1, LAMA1, LAMA2, LAMA4, LAMA5, LAMB1, LAMB2, LAMC2, LGALS3, LGALS3BP, LIF, LOX, LOXL1, LOXL2, LRRC17, LTBP1, LTBP3, LTBP4, LUM, LY96, MAN2B1, MAN2B2, MANBA, MANF, MAP2K2, MASP1, MATN2, MDK, MESD, MFAP4, MFGE8, MINPP1, MMP1, MMP10, MMP2, MMP3, MMP7, MRC2, MXRA5, NAGLU, NAMPT, NAXE, NBL1, NDNF, NEU1, NGRN, NID1, NID2, NME1, NPC2, NPTX1, NRDC, NRG1, NTM, NTNG1, NUCB1, NUCB2, OAF, OLFML3, OS9, P3H1, P4HA1, P4HA2, P4HB, PAMR1, PAPPA, PCOLCE, PCSK5, PDGFC, PDGFD, PDGFRL, PDIA3, PDIA4, PDIA6, PI3, PLA2G15, PLAC9, PLAT, PLAU, PLAUR, PLBD2, PLTP, PODN, POFUT1, POFUT2, POFUT4, POSTN, PPIB, PPIC, PPT1, PRCP, PRELP, PRG2, PRKCSH, PROS1, PRSS23, PSAP, PSMB6, PTGDS, PTN, PTPRG, PTX3, QPCT, QPRT, RARRES2, RBP4, RCN1, RCN3, RMDN1, RNASET2, RNPEP, SCG2, SDF4, SEMA3A, SEMA3B, SERPINA1, SERPINE1, SERPINE2, SERPINH1, SFN, SFRP1, SIAE, SIL1, SMOC1, SMPD1, SOD3, SPARC, SPESP1, SPOCK1, SPON2, SRPX, SRPX2, ST3GAL1, STC1, STC2, SUMF1, SVEP1, TFPI, TFPI2, TFRC, TGFB1, TGFB2, TGFBI, THBS1, THBS2, THBS3, THSD4, TIMP1, TIMP2, TNC, TNFRSF11B, TOR1B, TPP1, TRIM28, TSKU, TUFM, TWSG1, TXNDC5, UBXN4, UGGT1, VCAN, VEGFC, VGF, VPS29, WNT5A, XYLT1, YBX2
